Paper: PMC8296706
Gene lists read by software from the paper's tables and supplementary files (Rummagene). Names were converted to human gene symbols, whatever the organism studied; row order is not kept.

Column: 12885_2021_8529_MOESM3_ESM.xlsx-E-gene
Caption: Additional file 3
Genes (66): CST6 OR51E2 ADAMTS1 FGFRL1 ISLR LUM GFPT2 TPSB2 TRPM4 PODXL2 CACNA2D3 SFRP1 DCN CAMKK2 ADAMTSL1 ORM1 CBLN2 SLC22A10 ABCC4 SPINK5 EMILIN1 FAM20A CDHR1 HTR2B TPSAB1 IL10RA COL3A1 CDHR4 EPHA6 LRRC70 FCER1G PXDN TNFSF13B MSMB PDLIM5 LRP4 NRCAM PTHLH AVPR1A TRPM8 ICAM5 AMH VWA2 CHI3L1 CPA3 KCNJ6 SPRY1 SUSD2 CNTN6 TOMM20L MMP26 GPR34 CHRM1 PNLDC1 DDIAS FCGR1A SPNS2 CST4 IL1RAPL1 KIAA0319 VIT HLA-DRB5 NTM FCGR2A CES3 SYT9

Column: 12885_2021_8529_MOESM3_ESM.xlsx-T-gene
Caption: Additional file 3
Genes (73): CFP TBC1D30 EHF CH25H TGFB3 COL6A2 MGST1 LRP8 ALG10 SV2C SEMA6C TMEM231 TCTN2 CXCR1 GPR27 SYAP1 CSF1 FSTL3 HYAL1 PKMYT1 FPR1 VLDLR PALD1 PRG4 ICAM1 KCNH4 PNP NOTCH3 TNFRSF10D CD200 RNASE4 VAMP7 CCR7 CSF3R CNIH3 HACD1 PODXL MCOLN3 SC5D RTN4R TNFRSF9 ADRA2B CD79A LDLR CTNS CTSK ACSL6 PPM1L CLDN7 EVC2 SLC60A2 STEAP4 SELL MRC2 CTRL PROK2 CEACAM1 APLP2 ABCB9 CDC50A PDGFD CD28 TUBA8 DKK4 FCER1A FUT4 MFAP4 AREG CHRNA5 IL24 RRM2 COL1A2 LIF

Column: 12885_2021_8529_MOESM3_ESM.xlsx-F-gene
Caption: Additional file 3
Genes (81): LRRTM1 FCMR FGFR2 KCNB1 LYZ DCT SLC25A18 ASPHD2 PCDHB2 IL27RA NELL2 ADRB2 SYT7 CPXM2 KIAA1549 ALG10 IL11 POMT2 ANO8 KCNA2 ZP3 GABRR1 ARSI SLC5A9 SLAMF1 CXCL10 ITPR3 GPER1 FCGR3A PTPRZ1 ASIC2 LRAT PTPRQ SCN2A KCNK12 C1QA CNNM1 QPCT SMOC1 SLC17A9 SHISA2 PRLR SLC10A1 LYG1 SLITRK4 C1QB BDNF CD22 CNTN3 C5 ICAM4 GBGT1 SPRY3 CXCL14 ENTREP1 SNPH CDHR3 ST8SIA1 CILP ECE2 SAMTOR SERPINA1 FAM9B SCARA5 PTGER1 SCIMP ELOVL6 APLNR DSC2 LRRN1 MALRD1 VWF ADAMTS13 VSTM2L CHRDL2 STOX1 LIPG TMEM178A FTCDNL1 CP SCN5A

Column: 12885_2021_8529_MOESM3_ESM.xlsx-M-gene
Caption: Additional file 3
Genes (286): ADAMTS14 DYM MPHOSPH10 CISD2 GTF3C3 DERL2 TSNARE1 SDF4 AMFR CLCN3 MERTK SLC39A4 MAGT1 GOSR1 OSTC NUDC GUSB CNIH1 SELENOS ADAMDEC1 TCF12 DHRS3 MTHFD1 TBC1D2B ZFYVE21 TMEM233 PLXNA1 CRTAP EXT1 RHOT2 MGAT4B ITGAD YIF1A LIPN SEC31A AGPS SLCO1B3 NCKAP1 SLC30A9 DNAJC14 MICAL3 ABHD12 STARD3NL CDC23 TMX1 LRCH1 TBL2 SMG9 PIGA IL3RA DRAM2 SLC40A1 MINPP1 TWSG1 NUP155 BET1 CNST CSF1 ADRB2 SLC71A1 CYP51A1 MCFD2 MOSPD3 BACE2 EHMT1 JKAMP NUP107 DGKE MCCC1 CLCC1 H6PD NENF SEMA3E TMTC1 MICU3 ITGA11 CMPK1 RALGAPA2 ELOVL1 PMP22 DNAJC13 S100A10 PAM OSMR STING1 ATP1B3 SLC8B1 CD99 TGFA SLC4A2 ZSCAN29 VCAN MFSD2B IL4I1 CAV1 ALDH9A1 TEX10 PDIA6 ESYT1 SLC25A25 CNNM3 SRPRB ICAM4 FUCA2 SAXO6 TMEM11 SDHC CD47 DGCR2 MDK NDFIP2 LRRC8A DNAJC15 DPY19L1 RNF19A SDF2 FXN SEMA6A ANAPC1 BCS1L BCAP29 ITGA2 TMEM18 G6PC3 EIF3L ANGPT2 SYPL1 SLMAP AKAP10 STAB1 ALG6 SLC30A5 SLC45A3 EHBP1 CPM PTDSS1 SLC39A11 VWF TXNDC11 SLC25A36 SERPINE1 GALNT6 FKBP11 EI24 FPGS STX5 MTX1 ITGA4 HADHB TOMM22 IGFBP7 PRKD1 CHPT1 BCAR1 AGPAT5 TMEM14C ADPGK MPV17 TSPAN4 PEX13 TNFRSF4 NDUFB8 GALNT18 ADCY7 FADS1 MEGF8 KCNH7 SELENOI TMEM216 PERP SFXN3 ATP2C2 GYPC CACNA2D1 CS GM2A LY75 SNRNP40 TIMM17A MAZ GABRB3 COL1A2 KIT IPO11 MCU IL36R CD99L2 AIG1 PTPMT1 TMX2 P2RX4 LMBR1 SLC7A11 FIS1 CLEC12A NPNT FAR2 FCGR2B FN1 SGSH C1GALT1 SEC61G CCN1 CALCRL SNX14 KLRD1 TINAGL1 GALNT2 ABHD13 OCIAD1 CHID1 CD4 MIMS2 IL2RB EMP2 MFN1 SC5D CGRRF1 LYPLA1 LTC4S ADAMTS6 CERS6 DEGS1 INSIG2 LPCAT4 ADAM12 CALU STX2 ORAI1 ERP44 ABCD1 TMED3 PCMT1 RNF220 DAPK1 PVR MED23 EMC1 TMEM245 MGST3 HEG1 NIPAL3 LRP4 ECHDC1 SLC25A20 TMEM64 B4GALT4 PTPRS SPP2 DAPK3 RYK ADCY4 PDIA4 NECTIN2 SLC18A2 RNF144B RNF103 SLAMF1 PLOD3 MLLT10 MAN1B1 SLC16A14 MAD1L1 ST14 ITGB8 SLC25A46 SLCO4C1 SHE FRMD3 LAMA5 INPP4B EDEM2 HCCS MFSD11 DPP7 C1orf56 PLXNB2 CACNG8 CD180 AQP1 PTGER2 VAMP7 TMEM176A C1S GLMP INO80C
